Paper: PMC10274899
Source: Rummagene, which extracts columns of genes from supplementary tables. Genes are given as human symbols even where the study used another organism, and not in the table's order.

Column: media-2.xlsx-ST3_ERI1_VEGF_ERBB-Gene
Caption: and 57 pathways associated with genes that had significantly hypomethylated CpGs (q-value < 0.05; **Table S1**)
Genes (5): VEGFB ERBB4 VEGFC ERBB3 ERBB2

Column: media-2.xlsx-ST4_ERI2_VEGF_ERBB-Gene
Caption: and 57 pathways associated with genes that had significantly hypomethylated CpGs (q-value < 0.05; **Table S1**)
Genes (6): VEGFA VEGFC ERBB4 VEGFB ERBB2 ERBB3
